Paper: PMC12179263
Source: Rummagene, which extracts columns of genes from supplementary tables. Genes are given as human symbols even where the study used another organism, and not in the table's order.

Column: 41538_2025_469_MOESM1_ESM.pdf-17-Target
Genes (11): STAT3 CASP3 ICAM1 JAK2 MAPK1 BCL2L1 MMP9 BCL2 ERBB2 AKT1 PTPN11

Column: 41538_2025_469_MOESM1_ESM.pdf-18-PTPRC
Genes (6): MDM2 SIRT1 MMP2 MAPK8 APP MAPK14

Column: 41538_2025_469_MOESM1_ESM.pdf-19-MDM2
Genes (12): IKBKB PLCG2 CHUK PLG PPARG KIT SYK MDM2 PARP1 VCAM1 PRKCA PIK3CG

Column: 41538_2025_469_MOESM1_ESM.pdf-20-CXCR3
Genes (9): CCR1 ITGA2B PLAU BRAF PPARA ACE CTSB MMP1 DPP4

Column: 41538_2025_469_MOESM1_ESM.pdf-21-ITGA2B
Genes (6): PLAUR REN GRK2 MMP14 NR3C1 FLT1
